Paper: PMC12225751
Source: Rummagene, which extracts columns of genes from supplementary tables. Genes are given as human symbols even where the study used another organism, and not in the table's order.

Column: CPHC-26-e202401135.nxml-Table_1-Unnamed_0; CPHC-26-e202401135-s001.pdf-2-Unnamed_0
Genes (6): C2 C3 C4A C5 C6 C7
